Paper: PMC8688507
Gene lists read by software from the paper's tables and supplementary files (Rummagene). Names were converted to human gene symbols, whatever the organism studied; row order is not kept.

Column: 41598_2021_Article_3260.nxml--i_Proteins_enriched_more_than_two-fold_in_MYCL-WT_compared_with_c-MYC-WT_SeV
Caption: domain of MYCL-WT but not of MYCL-W96E during reprogramming in the HDF lysates (Fig. **4**)  AP-MS analysis of identified proteins in MYCL-MB2-WT using cell lysates from reprogrammed HDFs and hiPSCsHNRNPA3SYNCRIPRPL22RPS4XPTGES3
Genes (86): ACSF3, AHNAK2, AKAP11, ANKIB1, AQP1, ARFGEF3, ARL5A, BCAR1, BEND3, BLOC1S6, C1orf198, CAAP1, CAPN5, CCDC92, CCNL2, CD58, CD99L2, CDS2, CEP131, CERCAM, CHPF2, CNN1, COA3, COL5A2, CPLX1, DIPK1C, DNAH6, DTX3L, DYNC1I2, DYNC2H1, ERICH1, F13A1, FABP3, FAIM, FBXO2, FIBP, FYN, GATC, GORAB, HIGD2A, HMGXB4, HSPB1, HSPB6, ING1, ITGA2, KCTD15, KLK14, LAMB1, LGALS1, LRRC41, MAP2, MCL1, MRGBP, MTFR1L, MTRR, MYL9, NOL8, NRP1, NT5E, OSBPL11, PARP2, PIAS4, POLG2, RAP1B, REPIN1, RRP8, S100A4, SERPINB8, SH3BGRL2, SLC2A1, STAU2, STX3, TCN2, TGS1, TIMP3, TMED4, TPK1, TPM1, TPM4, UAP1L1, USP9Y, VCPIP1, WDR35, WDR54, YAE1, ZIC5

Column: 41598_2021_Article_3260.nxml--Unnamed_1
Genes (5): CIRBP, HNRNPAB, HNRNPD, HNRNPK, RPL23A

Column: 41598_2021_Article_3260.nxml--Unnamed_2
Genes (5): ALYREF, DDX17, HNRNPDL, MCFD2, NUCLEOLIN

Column: 41598_2021_Article_3260.nxml--Unnamed_3
Genes (5): C1QBP, DDX5, HNRNPA2B1, KBTBD3, RPS24

Column: 41598_2021_Article_3260.nxml--Unnamed_4
Genes (5): COPG2, FAU, HNRNPA0, HNRNPU, RPL31

Column: 41598_2021_Article_3260.nxml--Unnamed_5
Genes (5): HNRNPA3, PTGES3, RPL22, RPS4X, SYNCRIP

Column: 41598_2021_Article_3260.nxml--i_Proteins_enriched_more_than_two-fold_in_c-MYC-WT_compared_with_MYCL-WT_SeV
Genes (224): ACBD7, ACO1, ADAM15, ADI1, ADNP2, ADSS1, ANKRD28, APOO, APPL1, ARAP3, ARID3A, ARL14EP, ARL5B, ATL1, ATXN7L3B, BEND3, BYSL, C11orf98, C12orf43, CACNA2D2, CACTIN, CAMK1, CASC3, CBX3, CCDC59, CCNY, CDC20, CECR2, CERS6, CHD1, CHD1L, CHD2, CHMP7, CHORDC1, COBLL1, COMMD9, CWC22, CYP2S1, CYP2U1, DCAF1, DCAKD, DDX20, DDX24, DDX56, DFFA, DHRS11, DHX32, DNA2, DNAAF10, DNAAF2, DNAJC8, DOLPP1, DYSF, E2F4, ERBB2, EXOSC4, EXOSC7, FASTKD5, FBP1, FCF1, FLCN, FLVCR1, GAA, GATC, GCDH, GCSH, GINS3, GTF2E1, GTF2H4, GUF1, H1-1, H1-4, H1-5, HAUS2, HDAC2, HEATR1, HIBADH, HIKESHI, HMGXB4, HNRNPC, HNRNPR, HNRNPU, HS2ST1, IFIT5, IGSF1, INPP5F, IRS2, ITPR2, JARID2, KANK1, KITLG, LARS1, LGALS3BP, LIMK2, LRRC57, LRRC8E, MAL2, MANBA, MARS2, MCL1, MCM3, MED10, MEMO1, MEN1, METTL3, MGA, MGRN1, MIA2, MRPL10, MRPL33, MRPS18A, MRPS18B, MRPS18C, MRPS28, MRPS30, MRPS34, MRPS5, MT-CO1, MTMR12, MTMR2, NAA40, NANOG, NAXE, NDE1, NDUFAF1, NDUFB4, NFYB, NHEJ1, NMRAL1, NOLC1, NOP16, NOVA1, NYNRIN, OSGEPL1, PALD1, PARD3, PCBP2, PCCA, PCCB, PES1, PEX6, PLCG1, POLD1, POLE4, POLR1A, POLR2D, PRXL2A, PSIP1, PSME3, PTDSS2, QRICH1, RALGAPB, RANBP6, RBBP9, RBM42, RCC2, REEP6, RFC5, RHBDD2, RIN1, RNASEH2A, RPS6KA1, RSL1D1, RUVBL1, SAAL1, SARS2, SCAF1, SCAF11, SEC14L1, SEPHS1, SGSH, SH3GL3, SHPK, SLC25A35, SLC29A1, SLC35A2, SLC35F2, SLC3A2, SLC4A7, SLC7A5, SMARCA5, SMARCAL1, SMYD5, SPC24, SPCS1, STK33, STYX, TBC1D9B, TENT2, TFRC, THAP11, THYN1, TIMM13, TIMM17B, TMEM161A, TMEM41A, TOMM40, TRABD, TRIAP1, TRIM27, TRIM28, TRMT1L, TUBB4A, UBA2, UBA52, UBE2Q1, UBE2V2, UCKL1, ULK3, URI1, UROD, USP11, USP19, USP9Y, UTP18, UTP6, WDR5, WDR75, XPC, ZC3HC1, ZER1, ZFAND6, ZMYM3, ZNF593

Column: 41598_2021_Article_3260.nxml--i_Proteins_enriched_more_than_two-fold_in_MYCL-WT_compared_with_MYCL-ΔMB0_EpiP
Genes (44): ABI3BP, ACIN1, ACSL4, ARL8A, ASAH1, ATG3, ATP5ME, BAG5, BLOC1S1, CD320, CHMP4B, EMC2, GNAQ, GNS, HMGB1, HMGB3, KNTC1, MAP3K20, MRPL11, MYDGF, NDRG1, NDRG3, NIF3L1, NME2, OPTN, PCNP, PFDN1, PITPNA, PPIC, RAB14, REEP5, RPL36A, SEPHS1, SGCD, SKIC8, SNAP23, ST6GALNAC1, SYAP1, TFG, THYN1, TMX4, TUBB2A, UBQLN2, UTP3

Column: 41598_2021_Article_3260.nxml--i_Proteins_enriched_more_than_two-fold_in_MYCL-MB2-WT_compared_with_MYCL-MB2-W96E_reprogramming_HDFs_31
Genes (6): HNRNPA1, HNRNPR, KHDRBS1, RPL37A, RPS7, SIKE1
